Paper: PMC5788793
Source: Rummagene, which extracts columns of genes from supplementary tables. Genes are given as human symbols even where the study used another organism, and not in the table's order.

Column: jpts-30-136.nxml--Unnamed_0
Caption: physical therapist and perception of learning in school or in internship is presented in **Table 2**  Relationship between the motive for becoming a physical therapist and perception of learning in school and internshipLS1LS2LS3LS4LS5LI1LI2LI3LI4LI5
Genes (6): ABCA12, ALOXE3, CYP4F22, LIPN, SERPIND1, TGM1
